Gene lists read by software from the paper's tables and supplementary files (Rummagene). Names were converted to human gene symbols, whatever the organism studied; row order is not kept.

Genes (24): AIM2, CASP1, CTSV, CTSL, CTSS, CDH5, SNAI1, GSDMD, NOTCH2, NOTCH1, IL18, ITGA6, YAP1, NLRC4, CTSC, IL11, CTSB, NLRP3, NLRP1, NLRP6, ITGAV, HMGB1, ERBB2, CTSZ
Column: DataSheet_1.docx-0-Gene
Caption: water only negative controls were added for each run. Primer sequences are shown in **Table S1**  Click here for additional data file

Paper: PMC10244672
